Source: Rummagene, which extracts columns of genes from supplementary tables. Genes are given as human symbols even where the study used another organism, and not in the table's order.

Genes (7): BRAF, BRCA2, HR, KRAS, NRAS, PIK3CA, TP53
Column: cancers-17-03677.nxml-Table_4-Liver

Paper: PMC12650924
